Paper: PMC10152798
Gene lists read by software from the paper's tables and supplementary files (Rummagene). Names were converted to human gene symbols, whatever the organism studied; row order is not kept.

Column: 12868_2023_Article_798.nxml--Gene
Caption: at 60 °C, as recommended by the manufacturer’s instructions. All primers listed in Table **1**  Sequence of qPCR primersMAP2NEFLNEFHNEFMCNPTuj1GFAPGAPDH
Genes (7): GFAP, NEFH, MAP2, CNP, NEFM, NEFL, GAPDH
